Paper: PMC10059658
Gene lists read by software from the paper's tables and supplementary files (Rummagene). Names were converted to human gene symbols, whatever the organism studied; row order is not kept.

Column: metabolites-13-00365.nxml--Gene_Name
Caption: and accompanying details, such as accession numbers and fold changes, is provided within the **Table 1**  The shortened list of differentially abundant proteins in Leishmania-infected vs healthy dogs obtained by directDIA MS analysis in Spectronaut 16 softwareND **FLNAPLGCA1TTRPCYOX1PRDX2MGAMLOC481722HRGF11CCL14SPP2SERPINA1FETUBSERPINA7PPBPPON3GPLD1LOC102155289F13A1FN1COQ8BFCRL4RBP4APOBIGKCCLTAPRG4APOEFBN1ALDOACTSBACTN1NDCRPFGL1LCP1KCTD12MPOGRNGOLM1CTSSLBPIGLV2-33
Genes (40): ACTN1, ALDOA, APOB, APOE, CA1, CCL14, CLTA, COQ8B, CRP, CTSB, CTSS, F11, F13A1, FBN1, FCRL4, FETUB, FGL1, FLNA, FN1, GOLM1, GPLD1, GRN, HRG, KCTD12, LBP, LCP1, MGAM, MPO, NDP, PCYOX1, PLG, PON3, PPBP, PRDX2, PRG4, RBP4, SERPINA1, SERPINA7, SPP2, TTR
